Source: Rummagene, which extracts columns of genes from supplementary tables. Genes are given as human symbols even where the study used another organism, and not in the table's order.

Genes (5): ANO1 ANO2 ANO5 ANO8 ANO9
Column: v319.xml-Table_1-Anoctamin

Paper: PMC11166512
